Source: Rummagene, which extracts columns of genes from supplementary tables. Genes are given as human symbols even where the study used another organism, and not in the table's order.

Genes (456): KLF6, MTOR, GNA11, IL7R, MLF1, NCKIPSD, ELL, NOTCH2, RGS7, PRDM2, AXIN1, FANCF, FAT3, MAP3K1, EBP, C3, SLC45A3, FST, DNM2, AK2, ERCC2, LSM14A, CHST1, HSP90AB1, RP1, TENT5C, NOTCH1, MAML2, MED1, TRIM3, RCC2, ZBTB1, SSX1, CR1, PTPN1, AFF3, BRD3, BCL2, NTRK3, CDK1, PPP6C, SEPTIN5, NACA, TEC, PABPC1, SDHC, SFRP4, CUL3, OXR1, ERBB4, MNX1, NFATC2, HOXD13, PPFIBP1, KIAA1549, CCR7, PDC, NFE2L2, CD79B, SUZ12, PDCD1, POLQ, KCNJ5, NUP214, CXCR4, ZNF2, TNC, LMO2, CSMD3, ETV1, PMS2, PLCG1, FAS, MPL, ID2, PRPF40B, EPAS1, DDR2, SND1, MLLT3, BCL7A, LARP4, CCNE1, POT1, MUC16, H3C2, TNFRSF17, SPECC1, RAN, LEF1, SP1, CIC, CNTNAP2, PCBP1, USP6, NCOR2, RET, CNBD1, KAT6B, IDH1, WNK2, MTCP1, AK3, GATA3, PAFAH1B2, ASPSCR1, HMGA1, ATM, F5, CRTC3, CYLD, FGFR2, DDX5, HOXA13, TPM4, HMGA2, RAD21, CDH11, BMP5, ALB, ABL1, PHF6, DDX3X, MITF, HOXA11, TRIM27, DCD, STK11, EN1, NDRG1, CARD11, TP53, DUX4, KIT, PRPF4, BRCA1, FAM47C, LARP4B, ATP1A1, STAG2, KDM5C, POU2AF1, PTPN6, F7, ATRX, HOXC11, FOXO1, GMPS, MB, NSD1, VAV1, ACKR3, SIRPA, ELF3, FGFR1, CIITA, ERBB2, MYO5A, ARHGEF12, ABI1, ZNF19, MT2A, CD209, BCL11B, SMAD3, KL, PRRX1, CHEK2, DDX6, CNOT3, ZBTB16, MYC, CALR, RGPD3, SGK1, MYB, NPM1, RLF, CA4, NFIB, MYCL, RHOH, HR, JAK2, FLT4, NF1, CBFA2T3, KMT2A, NKX2-1, RDM1, TCP1, TNFRSF14, YOD1, CD74, HSP90AA1, CCND2, DRG1, TNK1, SUFU, FBL, CCR4, PF4, ZNF331, ARHGEF1, PDE4D, RAP1GDS1, ARID2, IK, PHOX2B, SP8, SPEN, DCAF12L2, NONO, FLI1, RBM10, LCP1, CEP89, NRG1, TRRAP, SMAD2, APOBEC3B, GNAS, IKZF1, MYH11, RUNX1, CCDC6, TRIM33, ESR1, HIP1, DEK, IL21, RPL22, RIN2, MAF, TNF, ERG, WWP2, RSPO3, CASP8, DCAF12, FCGR2B, SI, GRIN2A, WT1, PTPRB, PWWP2A, KRAS, ATIC, C5, ZEB1, GAS7, TMPRSS2, NIN, TET2, USP8, S100A7, AFDN, DCC, ZMYM3, PER1, COL3A1, RBM15, P2RY8, BCL6, CDH10, PBX1, ETV5, EZR, IL6, CDC73, MUC1, ACSL6, PPARG, PBRM1, COA1, CD2, FOXO4, PRKACA, MSI2, GATA1, LIF, ARNT, ERCC5, VTI1A, FAM135B, PDGFB, TPM3, TBL1XR1, FAM131B, CDKN1A, TAF1, XPA, LMO1, DDX1, NFKB2, PDCD1LG2, NCOA4, MDM2, TFEB, IL21R, CSF3R, SMARCA4, NTRK1, NR4A3, KDM5A, ZNF384, CER1, TNN, PPP2R1A, CACNA1D, ZNF3, FOXO3, BCL2L1, PRDM16, PAX8, CTNNA2, FBLN2, CCNB1, CP, RARA, SALL4, PTPRK, FAT4, RD3, LZTR1, DROSHA, FOXR1, BCR, CHST11, JUN, PC, MUTYH, ACVR1, POU5F1, NUTM1, JAZF1, MED12, PAX7, TOP1, PMS1, PREX2, LIFR, NUTM2A, A1CF, PTPRT, C7, ALK, AK1, CSF1, RPL10, CYP2C8, RMI2, ERC1, TERT, TBXT, CDC7, FANCD2, CRTC1, CDKN2A, NUP98, SLC34A2, ANK1, ZNF429, ETNK1, FHIT, DDB2, AKT3, MYOD1, COL1A1, RPN1, EIF3E, ARC, CD28, WAS, PAX5, TFRC, COL2A1, MYH1, KMT2D, ERCC4, EXT1, MAX, DDX10, ZNF521, H3-3A, BCL11A, ZNF479, MECOM, H3-3B, HOXC13, FANCE, IL6ST, SYK, DAXX, TH, RHO, CREB3L2, LAT, ECT2, ATR, CLIP1, HLA-A, HOXA1, SDC4, FSTL3, GATA2, FLCN, MAP2K4, KDM6A, GOLGA5, DCTN1, BTK, CRLF2, TAL1, PTK6, PIK3CB, SRGAP3, SEPTIN6, FAT1, SFPQ, PCM1, HRAS, ZNRF3, KTN1, ID1, CA1, TG, EML4, SOCS1, WWTR1, MUC4, EGFR, CEP43, SMAD4, TRIM2, KLK2, BUB1, MN1, AXIN2, BCOR, TSHR, ISX, ITGAV, CUX1, SRC, MDM4, SS18L1, DNMT3A, TP63, FCRL4, EIF4A2, PRCC, CSF3, UBP1, SDHB, MAP2
Column: 41525_2021_229_MOESM2_ESM.xlsx-Supplementary_Data_1s-Unnamed_15
Caption: Table **1**  Supplementary Data 1

Genes (696): TCF12, HLA-A, ACKR3, DDR2, GNAS, CBL, SDHC, DCT, SLC45A3, AFF4, ATR, SIRPA, BLM, MLLT6, NOTCH2, STK11, LIFR, WDCP, CDKN2C, JAK1, TRIM3, ACVR1, FLNA, SF3B1, PER1, BCL2L12, SP9, F7, COL3A1, HR, HIF1A, FOXP1, FHIT, H3C2, CDH1, NAB2, NF2, MSH6, SP1, TRAF7, RPN1, TSHR, TFG, LHFPL6, SKI, STAT5B, TEC, MMUT, SYK, IKZF1, ERCC5, TNFRSF17, SBDS, CASP8, AK2, KIAA1549, CBLC, MUC1, NRG1, DDX10, FLCN, BCL2, NCOA4, TNK1, ECT2L, MTA1, TRIP11, PLAG1, SUFU, KNL1, F12, EP300, AMT, GOLGA5, SGK1, POLG, TSC2, PPP2R1A, ATP2B3, GATA2, CEP43, DCAF12, WT1, DNAJB1, MYOD1, MYB, DICER1, REL, POU5F1, CCNB1IP1, VAV1, PARG, TNFAIP3, RUNX1T1, SLC34A2, TAF1, PRRX1, FIBP, DNM2, MYH1, KL, PDGFB, PRDM2, PCBP1, FOXO1, DDX5, GNA11, ESR1, ZRSR2, ZEB1, PMS2, ASXL1, AXIN2, COA1, CTCF, NSD2, SPEN, APOBEC3B, DROSHA, HSP90AA1, HIP1, CHD4, NTRK1, EWSR1, TLX3, ARNT, SF1, RARA, EPAS1, MB21D2, WWP2, TAF15, ALK, CBLB, KDM6A, BCR, FGFR3, CLTC, AXIN1, KTN1, CHD7, UBR5, ETNK1, MSH2, PTPN11, PIK3CA, SMO, AIP, KDR, JUN, MAP2K1, ZNRF3, CHST11, MPL, KDM5C, ELL, DDX1, PALB2, SI, CIC, KAT6A, AK3, PTPRK, TBX3, FST, ARHGEF12, PTPRB, CCND2, NR4A3, KLF4, ARID1A, PAX7, CNBD1, FBLN2, ZFHX3, THRAP3, CDKN1A, NFATC2, CA4, GLI1, STAG2, KMT2C, CS, SETBP1, FUS, BCL11A, LIF, PTPRC, CD274, LRP1B, FLT3, SRSF3, GRIN2A, EZH2, USP8, TNFRSF14, BTK, RANBP2, ASPSCR1, CLP1, MLH1, CCR4, NUTM2B, STAT6, LYL1, TERT, TFEB, LMNA, RP1, MAP3K1, FIP1L1, TAT, BRD4, ASXL2, RB1, SP6, RAP1GDS1, FOXA1, NUP214, AMER1, GMPS, KAT7, FAM47C, TP53, FGFR1, TSC1, PTPN13, ATIC, CLIP1, NCOR2, FLT4, IRS4, PBRM1, MLLT1, TCEA1, MAML2, THRA, PTPN6, LCP1, CDKN2A, PMS1, PIK3R1, C3, RET, ZMYM3, SMARCA4, MUC4, C7, RAD51, EXT2, BRCA2, CHST1, CIITA, EPS15, CRTC3, MEN1, KEAP1, AR, CCDC6, TBXT, MDM4, ITK, PPARG, CP, PML, ZNF384, BCLAF1, CTNND2, F3, CDC73, NT5C2, SRGAP3, SMAD3, ELF4, CHD2, VHL, ABL1, KDM5A, CDK4, TET2, PTK6, PDGFRA, KCNJ5, HOXA1, CHEK2, CCNB1, F2, NRAS, LEF1, KIT, ELF3, DDX3X, FAH, MTOR, HOXC13, BIRC6, DCTN1, DAXX, FANCC, XPC, NCKIPSD, BMP5, PDGFRB, CDKN1B, JAK2, WRN, IST1, NCOA1, TF, MSN, HERPUD1, FANCD2, POU2AF1, MNX1, MYH9, FANCA, BCL10, SRSF2, SFPQ, ERCC4, BRIP1, FAM131B, LAT, ARHGAP5, TRIM33, MYD88, BCL11B, WIF1, DDB2, RECQL4, PDCD1LG2, FANCE, CNTRL, TET1, TCF7L2, MAP2, PTPRT, RABEP1, BCORL1, FBXW7, IKBKB, CREB1, FAT1, CCNE1, SND1, SPOP, XPO1, CYLD, AFDN, CSF1R, PTCH1, CR1, IL7R, EGFR, ANK1, FGFR4, HIC2, MAP3K13, MDM2, EBF1, SMAD4, PTPN1, STAG1, CTNND1, NONO, ABI1, LASP1, SHTN1, CAMTA1, PREX2, ERC1, SEPTIN5, BUB1, RNF43, RNF213, BCL9L, SETD2, TCF3, LSM14A, CEP89, HRAS, WNK2, SMAD2, FOXL2, RALGDS, SDHA, BCL3, EIF4A2, TMPRSS2, EZR, HOXC11, P2RY8, NBEA, ACSL6, STAT3, TLX1, ETV4, CREB3L2, RCC2, NFE2L2, LARP4B, RBM15, HOXD13, CDH17, PLCG1, PRPF4, OXR1, CSMD3, NCOR1, ZCCHC8, CBFB, RIN2, AKAP9, CARD11, HEY1, ROBO2, MAP2K2, RLF, HOOK3, EPHA3, TPR, FAT3, CCND3, ARC, BCOR, PPM1D, MITF, ERBB4, CNOT3, ERBB2, KAT6B, SH2B3, QKI, TCP1, PDCD1, NIN, BIRC3, RBM10, OMD, CDH11, TRRAP, PF4, BCL7A, EXT1, UBP1, MALT1, YWHAE, TNC, NCOA2, ZNF2, WAS, MET, BRCA1, GC, NBN, NUTM2A, C6, EED, TRIM27, TBL1X, SS18, MED1, ALB, CTNNB1, ABL2, LPP, GPC3, PIM1, PDE4DIP, NKX2-1, CNTNAP2, EGF, CARS1, FOXO4, MN1, FEV, TNN, LCK, POLD1, RHO, ELN, IK, ARID1B, PCM1, PIK3CB, EN1, CDK12, LARP4, USP6, HNF1A, FGFR2, FCRL4, TP63, MYCL, C5, IL6ST, ERBB3, FLI1, PRCC, JAK3, FANCG, ERCC2, ETV1, APOB, ETV6, SDHB, APC, RECQL, STIL, GPHN, PPFIBP1, IL21R, ZNF331, STRN, TG, A1CF, RAD21, FBL, CCR7, ERCC3, AFF1, TCF7, SALL4, HLF, KMT2A, PICALM, SSX1, MYC, CREBBP, BRAF, EBP, CDC7, POLQ, NTRK3, JAZF1, IL6, CDH10, MYH11, MAP2K4, PSD, SFRP4, PWWP2A, PABPC1, PRKACA, ATP1A1, ITGAV, TAL1, ROS1, COX6C, CYSLTR2, ZNF3, PC, PDE4D, ZNF521, SEPTIN6, MUC16, PRKCB, ARHGAP26, AKT1, NUP98, SEPTIN9, PRKAR1A, MLLT3, FCGR2B, TGFBR2, MYO5A, MSI2, MRTFA, HSP90AB1, TENT5C, FOXO3, WWTR1, ATRX, MYCN, EIF3E, CD79B, IRF4, SOX2, COL1A1, TOP1, CSF1, NF1, BCL9, PAX8, NFKBIE, DNMT3A, RSPO3, ACVR2A, DCC, PRDM1, H3-3B, ZNF429, ARAF, UTY, SPECC1, RGPD3, F5, ECT2, CRLF2, FBXO11, EML4, ZNF479, ALDH2, GATA1, CRNKL1, PAX5, RAF1, PRF1, TBL1XR1, ISX, NFKB2, BAP1, GRM3, CRTC1, YOD1, COL2A1, CTNNA2, SS18L1, MECOM, CXCR4, SMARCB1, NUMA1, PRDM16, KMT2D, AKT2, FKBP9, CD2, HNRNPA2B1, NOTCH1, HOXA11, BMPR1A, FAT4, RGS7, AKT3, CER1, TBP, DCAF12L2, SH3GL1, ARID2, CALR, PRPF40B, CLTCL1, NUTM1, SRC, ZNF19, CA2, ATM, MED12, BCL6, LMO2, SDHD, MUTYH, ZBTB16, PAX3, OLIG2, POLE, TRIM24, GAS7, TH, CACNA1D, BUB1B, NSD3, LRP1, CSF3R, EPHA7, IDH1, MGA, RUNX1, MB, LRIG3, AFF3, CCND1, ARHGEF1, MAFB, TRIM2, KIF5B, POT1, CUX1, FAM135B, FES, CBFA2T3, SDC4, NSD1, TFRC, GATA3, RSF1, BARD1, MLLT10, SMC1A, TFE3, LZTR1, DGCR8, TK1, CANT1, PHOX2B, BRD3
Column: 41525_2021_229_MOESM2_ESM.xlsx-Supplementary_Data_1s-Unnamed_18
Caption: Table **1**  Supplementary Data 1

Genes (704): BRCA1, HSP90AB1, PDGFRB, ELK4, EIF1, PER1, FANCD2, FHIT, GAS7, IST1, NIN, H3-3A, ZFHX3, SS18L1, ERG, LRIG3, BCLAF1, AKT1, TH, DCAF12L2, RHOA, GRM3, BUB1, PTPN11, RAD21, PREX2, ARHGEF1, ESR1, HIP1, HRAS, AK2, DAXX, ALB, EPHA7, PIK3CA, FEN1, DDB2, KAT7, AFDN, MUC4, CHD7, CBL, BMP5, HOXA11, NCOR2, CS, ECT2, WT1, TPR, RCC2, PRCC, ERCC2, ASXL1, STK11, SGK1, DDR2, HERPUD1, CIITA, COA1, TBX3, STAG2, CTCF, EML4, FIBP, CCNC, SYK, PTPN13, TCEA1, PRKCB, ARAF, AFF4, VTI1A, CUX1, ETV5, ANK1, PARG, SFRP4, WRN, GLI1, TMEM127, AFF3, FOXO3, FCRL4, CD7, SMC1A, KDR, WDCP, PMS2, EZR, YOD1, XPC, TSC1, PRDM1, TG, CEP43, PAX5, IKZF1, LMNA, DCT, ARC, HOXA1, REL, NCOA2, TEC, ZNF521, MTOR, CCNE1, SOX2, KMT2D, PABPC1, CYSLTR2, CDK6, COL1A1, IL7, ACVR2A, WNK2, PRDM2, AK1, SMAD4, PRF1, MAP2K4, MED12, RET, TERT, NOTCH1, ROBO2, IRS4, TRIM33, BLM, PDGFB, RP1, NACA, AKAP9, GK, NF1, TFG, NUMA1, PCM1, PF4, THRAP3, TAL1, RCE1, NFATC2, BIRC3, MUC1, CNTRL, CBLB, PLCG1, RUNX1T1, ABL1, MLH1, ARID1A, FKBP9, MAP2, POT1, UTY, MYH1, DDX10, ITGAV, CREBBP, SMAD2, ZNF331, HOOK3, SMARCB1, CP, CLIP1, TCL1A, TRIP11, PHOX2B, FAH, CSF3R, LRP1B, TBL1XR1, PPFIBP1, ERBB2, SPECC1, PRPF40B, CSF1R, NCOA1, PBRM1, ZNRF3, SDHC, C6, RALGDS, YWHAE, KAT6A, JAK3, PMS1, CHD2, ABI1, CA2, CCNB1, GRIN2A, ETNK1, MYH9, MN1, BRAF, CD274, EP300, PTK6, F5, CDC6, F2, CREB3L1, SMARCE1, LARP4, EED, NBEA, SMAD3, HOXA13, STAT5B, PDCD1LG2, POU2AF1, TNC, LEF1, ISX, ATP1A1, AR, CEP89, STIL, IL21R, ATIC, ERCC5, SDHB, MAFB, FGFR3, ACSL6, ATM, CARS1, PPP6C, DUX4, CHST1, WWP2, STAT6, NFKB2, H3-3B, RGS7, DDX1, MYD88, TBXT, RDM1, SMARCD1, MED1, DEK, NSD1, CUL3, TFPT, IL7R, RBM15, ETV6, COL2A1, CTNNB1, ASPSCR1, PLAG1, CARD11, TRAF7, ZRSR2, ARHGAP26, KDM5C, KEAP1, CASP8, PRKAR1A, IK, TNN, PIK3CB, CLTC, BIRC6, XPA, LARP4B, TGFBR2, AK3, PRKACA, LZTR1, ATP2B3, KAT6B, ARHGEF12, IKBKB, FGFR2, CDKN2A, HNF1A, SDHA, SH2B3, CTNNA2, WAS, TBP, SF3B1, ELN, DICER1, BCL9, NFIB, FUS, FLNA, KMT2A, PPM1D, FH, MYC, TP63, USP6, IRF4, ASXL2, TRIM24, TRRAP, PTPRK, SND1, C3, CSMD3, MAP2K2, HNRNPA2B1, ZMYM3, SET, TCF3, LIFR, PTPRB, PTPRC, PTPRT, DNAJB1, SETBP1, RARA, SKI, SBDS, NF2, CLTCL1, IL6ST, RANBP2, SRC, SMO, TF, KIAA1549, GATA2, ARID1B, BCORL1, NCOA4, MITF, MUTYH, LCK, FOXO1, APC, SSX1, CHEK2, ELL, CBFA2T3, BRD3, MET, NTRK1, FSTL3, EPAS1, ZNF479, PHF6, MSH6, SFPQ, RNF213, FLI1, PTEN, MEN1, POLG, MAML2, PDGFRA, TPM4, ABL2, ERBB4, HOXA9, SP1, MB21D2, FAM47C, NRG1, PIK3R1, NUTM1, RECQL, KCNJ5, DGCR8, UBR5, FANCA, CRLF2, PC, NRAS, CTNND1, IDH2, ECT2L, BTK, SRGAP3, OTC, MUC16, HOXC11, STRN, SUFU, BCL2L1, CDH1, TBL1X, RSPO3, SLC34A2, RAD51, QKI, JAZF1, KRAS, GOLGA5, ALDH2, HIC2, SI, PRDM16, ZNF2, CDKN1B, NR4A3, CDC73, FAT1, JAK2, CD27, PAX8, CYLD, COL3A1, BCL3, EIF1AX, NAB2, NDRG1, MTA1, CANT1, DCTN1, CNBD1, MLLT3, MSI2, GOPC, CDKN1A, CCND3, SP6, RAP1GDS1, FBL, MYCL, ELF3, TMPRSS2, NUTM2A, KIT, MSH2, FAT4, ATR, THRA, MRTFA, CREB3L2, ELF4, NFE2, USP8, ERC1, BCOR, HOXD11, NT5C2, HOXD1, FUBP1, C5, PML, KDM6A, PTPN6, FIP1L1, FES, APOB, RABEP1, CNTNAP2, NUP214, AIP, SF1, FLT3, ZEB1, FGFR1, EPS15, HMGN2, HOXD13, ATRX, DCAF12, JAK1, PPP2R1A, DROSHA, ARID2, PAX3, MLLT10, KNL1, TSC2, RIN2, EPHA3, FNBP1, SLC45A3, RB1, PAFAH1B2, PRRX1, SPEN, EZH2, ALK, KMT2C, MAP3K1, GPC3, HSP90AA1, CNOT3, WWTR1, CACNA1D, TOP1, BMPR1A, ROS1, STAG1, NONO, AXIN2, FAM135B, ZCCHC8, MLLT6, EWSR1, RPN1, DNMT3A, BCL6, CDH11, RMI2, XPO1, DDX3X, FLT4, PDE4D, AKT2, STAT3, MSN, C2, BRCA2, RAF1, CR1, PDE4DIP, MGA, CHD4, ITK, LMO2, FBLN2, MLF1, FCGR2B, SPOP, PSD, MALT1, RSF1, HEY1, PALB2, CD209, CRTC1, CRTC3, OXR1, VAV1, FANCC, TRIM3, SP8, AMT, FBXO11, GPHN, BARD1, NKX2-1, MPL, RPL10, TLX3, BCL11B, HIF1A, CAMTA1, POLD1, F7, BAP1, KDM5A, GNAS, PRPF4, KLF6, SALL4, FAT3, RPL5, NCOR1, TAF15, CHST11, MAF, AXIN1, F12, CHCHD7, CDC7, FANCE, MDM2, BCR, P2RY8, NOTCH2, SUZ12, EXT1, CTNND2, MAP3K13, CDK4, LRP1, ACSL3, TCP1, FAM131B, RBM10, BCL11A, PTCH1, RNF43, CSF1, EGFR, ETV1, ARNT, TET2, PAX7, LASP1, A1CF, MDM4, ZNF384, TAT, CDK1, CREB1, MYO5A, ZNF429, SEPTIN9, CDH10, TENT5C, NPM1, SIRPA, MYB, AFF1, TRIM2, SEPTIN6, GNA11, CCR7, SH3GL1, GNAQ, SMARCA4, CCDC6, HR, UBP1, LYL1, TNFRSF14, RSPO2, BUB1B, NSD2, C7, GC, JUN, FBXW7, PTPN1, ACVR1, BRIP1, EXT2, TCF12, ERCC3, SDC4, HLA-A, DNM2, POLQ, EGF, RNF4, POLE, MYCN, AKT3, MLLT1, RAD51B, BCL9L, EBF1, CA4, ERBB3, TFE3, TNF, POU5F1, TCF7L2, CIC, CCNB1IP1, NBN, CD2, BCL2, IDH1, KIF5B, CCND1, LCP1, BRD4, APOBEC3B, KLK2, TFRC, KL, FGFR4, CDH17, SP9, NTRK3, CBLC, CDK12, MECOM, TFEB, SETD2, RAC1, MAP2K1, DDX6, EIF3E, KTN1, RUNX1, SHTN1, TAF1, NSD3, NUP98, HLF, DCC, LPP, RLF, TP53, ARHGAP5, MMUT, PICALM, MYH11, CXCR4, PSIP1, TET1, ZBTB16, RGPD3, NFE2L2, HMGA2, FOXP1, TK1, PBX1, TSHR
Column: 41525_2021_229_MOESM4_ESM.xlsx-Supplementary_Data_3-Unnamed_3
Caption: for survival estimation (and the full feature importance list is available at Supplementary Data **3**)  Supplementary Data 3

Genes (510): ERBB2, IKZF1, RHOA, ZNRF3, LMNA, PDE4DIP, RET, NIN, NTRK1, CNBD1, EGF, EZH2, MLLT6, SH2B3, STK11, ABL1, TBL1X, RP1, IK, RPL10, BCL9L, MUC1, FAM47C, SALL4, ZCCHC8, DNM2, PARG, SMC1A, TRIM24, FANCG, NR4A3, NFKB2, FLNA, NF1, SGK1, CYLD, TCF7, FAT1, HLA-A, ATRX, NUTM2B, ATP1A1, BAP1, IDH1, SP1, CRTC1, TCF7L2, PDGFRB, AXIN2, ERBB4, GAS7, NRAS, PAX5, CBLB, NSD1, ZNF429, PTPN13, NT5C2, SMO, CR1, GC, PC, MTA1, BCL9, RGPD3, CBFA2T3, MYH9, POLE, CARS1, PSD, RBM10, CTNND2, AFF4, CDH11, SKI, MAP3K1, RSF1, TOP1, CDH17, POLG, FAT4, NKX2-1, ZFHX3, SP9, ACSL6, LRIG3, MEN1, CRNKL1, GATA1, IL6ST, SMAD2, FUS, MYC, KTN1, LAT, FKBP9, AFDN, STAG2, BIRC6, SF3B1, NCOR1, JAK3, TAF1, FLI1, NSD3, NCOA4, USP8, FLT3, ARID2, ARID1A, MNX1, KDM5A, CDKN2A, DDX3X, NOTCH1, IRF4, EP300, CTNNB1, GNAQ, TNC, BLM, COL2A1, CCND1, CLIP1, BARD1, RECQL, WRN, BCL11A, PSIP1, NRG1, CNTRL, SFRP4, SIRPA, HIP1, BMP5, SET, PIM1, C7, PRDM16, KNL1, IDH2, ZNF2, MRTFA, MTOR, AK2, CARD11, RAF1, CCNE1, SMARCD1, OTC, BRD3, RECQL4, PABPC1, KAT6B, C5, STAT6, AFF3, NUTM1, ERBB3, DCC, F12, PHOX2B, KDM6A, FGFR3, A1CF, ELN, SETBP1, ARHGEF1, RGS7, ROS1, CNTNAP2, GRM3, PCM1, CD74, MAP3K13, AMT, HOXA11, LIFR, NUMA1, APOBEC3B, CHST1, ARID1B, POU2AF1, TSHR, CLTCL1, MUC16, EPHA7, DCT, KMT2A, CREB3L1, ITGAV, THRA, SDHA, ARAF, KIAA1549, XPO1, TNN, MUTYH, BCOR, CEP89, PDE4D, VAV1, LPP, APOB, PIK3CA, MLLT10, TRAF7, RIN2, PTEN, TPR, SPECC1, AMER1, KDR, TBXT, DICER1, JUN, KL, ERCC5, NCOA1, MSH2, LCP1, CHEK2, SI, PER1, MECOM, CEP43, DNMT3A, RALGDS, RCC2, BIRC3, DEK, TET2, KIT, MED12, VHL, SUZ12, ARHGEF12, MYB, MAML2, C2, TAF15, SF1, IKBKB, LZTR1, MLH1, FUBP1, CACNA1D, TFE3, UBR5, AXIN1, AKAP9, MSH6, NAB2, H3-3B, PDGFRA, RUNX1T1, GATA2, NF2, COL1A1, MAP2K2, BCR, RLF, XPA, TPM4, BRIP1, SLC45A3, CSMD3, CHST11, TGFBR2, TRIP11, WWP2, ECT2L, FAT3, CIC, BCORL1, CSF1, HR, C3, ECT2, TRRAP, AR, ETNK1, NOTCH2, CDH1, SP8, ISX, MYD88, ARC, CBL, F2, CTNND1, PRDM2, MUC4, PMS2, TP63, SND1, FANCC, SPEN, SMARCB1, RNF43, ANK1, CREBBP, TCF3, ALK, FBXW7, TF, FAH, RBM15, FGFR1, CD274, UTY, MYCN, LRP1, ABL2, PTPRK, ZNF521, STAT3, STAT5B, TSC2, ESR1, WNK2, THRAP3, HSP90AA1, TLX3, SETD2, HSP90AB1, FBLN2, ZNF479, ARHGAP5, P2RY8, MYO5A, WDCP, PLCG1, KMT2C, CUX1, XPC, HOXC11, RANBP2, CDK1, RAD51B, PIK3R1, NTRK3, SHTN1, FANCA, ERCC3, MB21D2, HOXA13, ACVR2A, TG, PRKAR1A, MN1, CER1, MAP2, PDCD1LG2, RAD21, EPHA3, SOX2, SLC34A2, TP53, AFF1, GK, EML4, BRAF, DCAF12L2, IL21R, TBP, KMT2D, HOXD11, FANCD2, FGFR4, DDR2, CNOT3, HOXD13, NUP98, ASXL1, CASP8, RNF2, NUTM2A, HERPUD1, TMEM127, FNBP1, CLTC, NCOA2, HNRNPA2B1, COL3A1, SMARCE1, PIK3CB, PAX8, HLF, KEAP1, FAM135B, TENT5C, MAPK1, SEPTIN9, IL7R, CAMTA1, MED1, POT1, PRDM1, PTCH1, LRP1B, DAXX, DCAF12, GNAS, BCLAF1, BRCA2, BRCA1, APC, DROSHA, CIITA, BCL6, JAK1, GLI1, ATP2B3, PTPRC, MLLT1, FIP1L1, GRIN2A, ELF3, RNF213, HOXA1, MYCL, ZEB1, PBX1, CHD4, EN1, EPAS1, RPL22, GOLGA5, FBXO11, GATA3, SRGAP3, NBEA, EGFR, TSC1, PTPRT, RB1, BRD4, MYH11, ETV5, ACVR1, GPHN, ZNF384, AKT1, MPL, OMD, ABI1, TNK1, PREX2, NFE2, PTPRB, DDX10, MGA, NSD2, KAT6A, PPM1D, KIF5B, EXT1, CA1, CREB1, FANCE, KRAS, CCR7, IRS4, PRF1, TET1, POLQ, NBN, FOXO3, NCOR2, ASXL2, ATR, SMARCA4, WWTR1, FOXP1, ETV4, ATM, TERT, AKT2, CDH10, OXR1, BCL11B, CHD7, HOOK3, ARNT, CD7, SMAD4, TNFAIP3, HOXA9, CDK12, C6, FLT4, MITF, NUP214, F5, ZNF19, NFE2L2, ROBO2, PLAG1, MLLT3, MYH1, CCR4, BCL2, TFEB, LMO2, CSF3R, CTCF, ALB, FCGR2B, EBF1
Column: 41525_2021_229_MOESM4_ESM.xlsx-Supplementary_Data_3-Unnamed_6
Caption: for survival estimation (and the full feature importance list is available at Supplementary Data **3**)  Supplementary Data 3

Genes (686): LCP1, PAX5, LARP4B, PPP2R1A, PDGFB, EGFR, RPL5, CDC73, TF, PAX3, NSD3, ZNF479, FAH, RSPO3, TOP1, RGS7, MAP3K13, PIK3CA, BCL9, CD28, MYH9, WAS, KEAP1, KIT, MSN, TERT, PRPF40B, WT1, FANCD2, SDC4, TENT5C, GLI1, CNTNAP2, FGFR3, SDHC, ERBB2, WDCP, DCT, FLNA, TPM4, ABI1, CCDC6, COA1, GPHN, HMGN2, PDGFRA, SMAD4, MAL, NR4A3, TRIP11, CBL, RHOA, ARID2, UBP1, SND1, ZNF3, DICER1, RUNX1T1, NONO, RAD51, PTPRB, SS18L1, KDM5A, MEN1, RCC2, CR1, TAF1, ARHGAP5, ESR1, WNK2, ACVR1, CCND1, FLI1, HIF1A, TNFAIP3, SRGAP3, EPAS1, SMARCD1, MAP2K1, SIRPA, AMT, FNBP1, MT3, FGFR4, ASXL2, MRTFA, CDK12, CUL3, ASPSCR1, PRDM2, BLM, RUNX1, PSIP1, CSMD3, KMT2C, ERBB3, AK1, TK1, ATRX, MET, TMPRSS2, SPECC1, PARG, CBLC, BRCA2, HNRNPA2B1, RALGDS, MITF, KAT6B, DAXX, DCAF12, STAT5B, TFEB, MED1, APOBEC3B, C5, BUB1, PC, ETV1, AR, RNF43, TPM3, MB21D2, ZNF2, ARID1A, AFF1, KIF5B, SMARCA4, NCOR1, CREB3L2, MLLT6, CEP43, BCL2, CCNB1, BRIP1, SI, NT5C2, ABL2, KMT2A, MAML2, TRIM27, SMC1A, TCF7L2, RMI2, BCLAF1, PDE4D, LYL1, LASP1, SDHAF2, SUFU, DNM2, PIK3R1, TSC1, EWSR1, NCKIPSD, CLIP1, IRF4, RARA, TP63, BMP5, ATF1, NIN, LHFPL6, ZNF19, UBR5, MYC, IDH2, SHTN1, MLLT10, FAS, WIF1, PICALM, CDH10, SMARCE1, ARID1B, CNTRL, KRAS, EZR, RAD21, PTPN13, MDM4, NTHL1, FANCE, NRG1, CCND2, CD79A, MLH1, TEC, ZNF521, WWTR1, DCC, ECT2L, TSC2, EIF3E, FES, ECT2, RAP1GDS1, MUC16, NTRK3, NCOA1, ELL, ACSL3, PCM1, STRN, F3, ERCC3, CREBBP, CRTC1, ZRSR2, ZMYM3, KAT6A, HIP1, CTNND2, ARHGEF12, DCTN1, NAB2, ZCCHC8, ACSL6, FLCN, HNF1A, GNAQ, CLTCL1, BCR, CA2, NUMA1, STIL, RSF1, HLA-A, BIRC6, FCRL4, F7, IKBKB, TAT, CCNC, AKAP9, MMUT, NRAS, SMO, STAG2, NCOA4, NSD2, SEPTIN5, TRAF7, EGF, PTK6, RBM15, PAX7, RGPD3, RP1, C7, NF1, EBF1, CRTC3, PDE4DIP, RIN2, IL7R, ALB, LARP4, NUTM2A, MAP2, NPM1, NBEA, CHD7, MYB, AK3, PTPRC, PRDM1, CCNB1IP1, USP6, GOLGA5, EXT1, APC, LZTR1, CNBP, PHF6, TNK1, SET, ETV4, ERC1, EML4, PTCH1, POLE, SRC, TCF12, MAP3K1, TAF15, FLT3, ATP2B3, HOOK3, BAP1, CHD2, TFG, TBL1XR1, MLLT1, IST1, SF3B1, DGCR8, MAP2K4, PPP6C, SEPTIN6, CA4, BCL11B, HLF, DROSHA, TBP, KMT2D, FAM131B, EZH2, MDM2, FANCC, CDH11, BCL3, DDR2, FBXO11, ELK4, DDX3X, GNA11, PBX1, POU2AF1, IL21R, XPC, PRKAR1A, MTA1, CBFB, HOXA1, TCEA1, TBX3, SMAD2, COX6C, ACVR2A, NOTCH1, ARNT, SDHA, RPN1, MUC4, TCF7, TET1, PBRM1, FCGR2B, GRIN2A, AFF4, POT1, CDH17, HERPUD1, CDH1, HSP90AB1, VHL, NACA, SH2B3, NFIB, ALK, CHEK2, RLF, BCOR, SLC34A2, MYH11, RANBP2, TGFBR2, CREB3L1, EXT2, MGA, BRD3, STAT3, CDC6, KCNJ5, BRCA1, TP53, DCD, FOXP1, ETV6, CARD11, RNF213, FUBP1, CP, ASXL1, TRIM24, TCL1A, DNMT3A, TNFRSF14, HSP90AA1, HR, CTNNA2, PREX2, NFATC2, THRA, TRIM33, ATM, FBL, TRRAP, PIK3CB, AFDN, FAM135B, PER1, FIP1L1, ZFHX3, KDM6A, EP300, ITGAV, CLTC, LRIG3, WWP2, ERBB4, TNC, NUP98, GATA3, ID2, AKT1, CCNE1, LSM14A, RPL22, AIP, MSI2, OTC, ZNF331, YWHAE, CIC, S100A7, DDB2, F12, SF1, TCF3, TBL1X, RAF1, SMAD3, SH3GL1, LPP, POLQ, TBXT, POLD1, SPEN, TAL1, CDKN2C, MLF1, PMS2, MYH1, SYK, BMPR1A, CD209, LRP1B, RB1, SMARCB1, RET, STK11, GPC3, KLK2, PTPN11, JAK2, MAPK1, CTNNB1, PML, MN1, XPA, SFPQ, MSH2, TRIM3, GAS7, STAT6, SP8, CNOT3, PPFIBP1, CARS1, NF2, KTN1, FANCA, COL3A1, ERG, FAT1, CD74, CSF1R, FHIT, JAK1, SS18, ZNRF3, AFF3, NTRK1, CRNKL1, CDK6, UTY, PTPN6, FBXW7, GMPS, ANK1, ATR, EIF1AX, CYP2C8, EIF1, ARHGAP26, RBM10, SPOP, CBLB, PDCD1LG2, CS, BARD1, KAT7, CCND3, RAD51B, NCOR2, MYO5A, KNL1, HMGA2, KNSTRN, HOXD13, IDH1, CEP89, CHCHD7, ALDH2, NSD1, TET2, TNN, PRCC, EPS15, JAZF1, ERCC4, CASP8, PPARG, CAMTA1, RCE1, CTNND1, SUZ12, VTI1A, C6, TPR, CBFA2T3, FBLN2, CIITA, SSX1, FLT4, EED, PRPF4, ISX, THRAP3, HOXD11, FOXA1, FOXR1, ZBTB16, MPL, RECQL4, FUS, CUX1, SGK1, FGFR1, DEK, FSTL3, REL, JAK3, SFRP4, SRSF3, TCP1, RD3, SKI, AXIN1, XPO1, BTK, KDM5C, RDM1, PTPN1, F2, ZEB1, CDK1, CYLD, FKBP9, LMNA, LCK, BCL9L, QKI, CSF3R, ELN, ITK, GATA2, KDSR, A1CF, FOXO3, DDX5, PHOX2B, FGFR2, EPHA3, DDX1, NDRG1, TLX1, FAT4, NOTCH2, CD7, NUTM1, AKT3, RSPO2, TFRC, PABPC1, KDR, MECOM, PTPRT, COL2A1, DDX6, MTOR, CNBD1, LEF1, SETD2, PALB2, ERCC2, GNAS, WRN, STAG1, PDCD1, PMS1, NFKB2, HRAS, C3, IKZF1, SEPTIN9, PTPRK, USP8, BUB1B, HEY1, ARAF, MUC1, NCOA2, LIFR, AXIN2, CD27, ETV5, EPHA7, PAX8, CREB1, MALT1, NUP214, ROBO2, OXR1, H3-3A, POLG, MSH6, COL1A1, BCL11A, LIF, TH, FOXO1, PTEN, RECQL, MAP2K2, PAFAH1B2, CCR7, VAV1, BRD4, NBN, CD274, GK, FH, ROS1, AKT2, ERCC5, TSHR, PRDM16, CDX2, EIF4A2, F5, RABEP1, ELF3, CSF1, ELF4, SDHB, CREB3, IL6ST, APOB, MLLT3, POU5F1, NFKBIE, BRAF, PRRX1, CHST11, LRP1, TFPT, MYOD1, IK, TRIM2, ATIC, BCL6, GC, TG, DDX10, PRKCB, CACNA1D, MED12, FAT3, CHD4, ABL1, BCORL1, CRLF2, KL
Column: 41525_2021_229_MOESM4_ESM.xlsx-Supplementary_Data_3-Unnamed_9
Caption: for survival estimation (and the full feature importance list is available at Supplementary Data **3**)  Supplementary Data 3

Genes (396): CDH10, DNM2, COA4, AFF3, ROBO2, FCGR2B, ZNF521, DDX10, LIF, EZR, LPP, WIF1, BARD1, TF, LEF1, IST1, ID2, FUS, MRTFA, RBM10, CAMTA1, QKI, SIRPA, SKI, KAT7, MAP2K1, GRIN2A, EBF1, TBL1X, BUB1B, PAX3, XPC, ECT2, CCNE1, BRCA2, TOP1, ANK1, KLF6, HNF1A, CREB3L1, CTNND1, YOD1, CTNNB1, FAT1, BCORL1, MT2A, PER1, MED1, TRIM24, CD7, KAT6A, MYCN, CCND1, CDX2, TEC, KDM5C, EIF3E, ARHGAP5, CREB3L2, HOXA9, CIITA, BCL9, GPC3, MYH9, NOTCH2, AKT2, RMI2, PIK3R1, PREX2, PIK3CA, FOXA1, ATRX, IRF4, EBP, PTCH1, PPP6C, HNRNPA2B1, PIM1, EPAS1, RHOH, TNF, CHST11, EXT1, ERBB3, LSM14A, IKZF1, ACVR1, JAK3, EPS15, BMP5, NFATC2, DDX3X, GK, DNMT3A, BMPR1A, MAP3K13, NCOR2, CUX1, COL1A1, NF2, TMEM127, CDK1, FCRL4, PLAG1, BCL3, PCM1, KDR, MAP2K4, CBFA2T3, NF1, MTOR, RSPO3, LASP1, STAG1, P2RY8, CSMD3, BCL7A, AFF4, ABI1, MLLT3, HOXA13, MUC4, TRIM33, MAX, CYP2C8, SRGAP3, TNFRSF14, GRM3, IL7R, LARP4B, CBFB, CHD4, MGA, ZNF2, HMGA2, BRIP1, ZCCHC8, MECOM, FLI1, RCC2, SLC34A2, FNBP1, ERC1, TBXT, C6, PRF1, CSF1R, PDE4D, AR, FEN1, PDGFRB, TLX1, GNAQ, MLLT6, C7, SMAD4, XPA, KIT, ERCC2, PTEN, FAM135B, WWTR1, HIF1A, TK1, CCNB1, BCL11A, ERBB4, HMGN2, TP63, EGF, SET, ABL2, EIF1, BCL2L12, REL, DGCR8, CANT1, RNF4, FOXP1, TGFBR2, ROS1, MNX1, SDHA, SF1, BCL2L1, NUP214, PRDM16, CTNND2, BUB1, ERCC5, CXCR4, POLQ, CUL3, HLF, ID3, RARA, MMUT, DDB2, CCR7, TBP, MN1, F3, ZNRF3, SMARCA4, EGFR, DCTN1, SBDS, RUNX1, MET, NPM1, ELN, ETV1, LRP1B, DICER1, ITGAV, ACKR3, HIC2, BCL11B, OMD, NBN, CS, IL21R, MAL, KDM5A, PRKAR1A, BCL9L, MLH1, TNFRSF17, HR, MAPK1, CCR4, PHF6, SS18L1, TRRAP, JAZF1, GAS7, MYOD1, EP300, MAF, SDHC, PAX8, FANCA, AXIN1, PDGFB, CHIC2, SEPTIN9, GATA3, AMER1, TP53, YWHAE, BRD4, SMO, HIP1, CSF1, SDC4, BCLAF1, PHOX2B, CCDC6, TPM3, BRD3, PRRX1, SMARCE1, RGPD3, ZNF429, OLIG2, MLLT11, LARP4, JUN, PSIP1, RGS7, ARID1A, GPHN, ARHGAP26, MAP2, TET1, MYO5A, TCF7L2, CALR, FST, GNAS, FBLN2, NR4A3, HLA-A, ETV6, ETV5, RAD21, FGFR4, USP6, CD28, MSN, CRTC1, POU2AF1, ASPSCR1, VTI1A, BCL2, SPOP, NCOA1, RET, LSM1, PRDM1, DCD, EIF1AX, WT1, SS18, MB21D2, BCR, CBLB, RNF2, EML4, BTK, LIFR, TRIM3, AXIN2, ZFHX3, PPFIBP1, CEP43, RAC1, ESR1, SMAD2, CDKN1B, LHFPL6, SMC1A, MDM2, MUC16, ELF4, MSH6, BCL10, HOXC11, ASXL1, CTNNA2, ACVR2A, TBL1XR1, TBX3, TFE3, TRIM2, ABL1, FBL, HOXD11, ZNF384, ARC, ETNK1, CDH11, EPHA3, CDK6, RIN2, LMO1, KLF4, ELF3, PDGFRA, SMARCB1, CCND2, DCT, CSF3R, TENT5C, CREBBP, TCEA1, THRA, NUTM2A, TPR, APC, FANCF, SUFU, CNTNAP2, HOXC13, TSC1, DEK, SFRP4, MALT1, CDKN2A, FOXO3, VHL, AKT3, WWP2, RALGDS, SPEN, ASXL2, ARHGEF12, TSC2, STAT5B, PABPC1, HOXA11, MYCL, KMT2A, MEN1, CBL, SH3GL1, FOXO4, KEAP1, FGFR3, FOXL2, CHD2, KMT2C, PLCG1, SLC45A3, MAFB, HSP90AB1
Column: 41525_2021_229_MOESM4_ESM.xlsx-Supplementary_Data_3-Unnamed_12
Caption: for survival estimation (and the full feature importance list is available at Supplementary Data **3**)  Supplementary Data 3

Genes (159): SRGAP3, CD28, NUP98, ATIC, COL2A1, KLK2, TRIM2, CSF1, SDHC, DUX4, WNK2, FBL, ZBTB16, DDX6, APOBEC3B, MAF, ARHGEF1, CRTC1, CNBD1, PER1, ZNF479, PAX8, ARC, NFE2L2, C3, LAT, MECOM, MSI2, SSX1, HOXD13, RPL10, STK11, MT3, KRAS, NFATC2, KDM6A, TPM4, DCAF12L2, RDM1, ERCC4, PTPRB, AK2, PRDM16, AFF3, GRIN2A, GATA3, PRRX1, RUNX1, A1CF, COL1A1, FANCD2, CDKN2A, CSF3R, YOD1, ZNRF3, CHST11, MUC1, CUX1, MED1, HSP90AB1, CSMD3, NTRK1, TFRC, CYP2C8, DCTN1, CRTC3, SP8, SFRP4, KMT2A, MYCN, RGS7, NACA, WWP2, DAXX, CDKN1A, NR4A3, TERT, LMO2, TAF1, CEP43, SP1, FCRL4, PIK3CB, RHOH, NKX2-1, ID1, ZNF384, KIT, H3-3B, XPA, POLQ, HLA-A, ALK, FAT3, KTN1, SRC, FLCN, FGFR2, RIN2, FOXR1, ROS1, USP6, MPL, PTPN6, ELF3, TAL1, NONO, F7, ATR, AFDN, EN1, CEP89, RP1, SLC34A2, MUC4, MDM2, TCP1, WWTR1, SGK1, CD74, MLF1, PBRM1, CLIP1, CD209, CASP8, LZTR1, NIN, PPP2R1A, ACSL6, VAV1, H3C2, CHEK2, EXT1, S100A7, NF1, JUN, TNFRSF14, SYK, DRG1, SMAD3, DDX5, BCL11A, POT1, NFIB, TPM3, PRPF40B, CCR4, LARP4, IL21, RGPD3, CDC7, BCL3, AK1, PCM1, ZBTB1, KCNJ5, RHO, BCR, STIL
Column: 41525_2021_229_MOESM4_ESM.xlsx-Supplementary_Data_3-Unnamed_15
Caption: for survival estimation (and the full feature importance list is available at Supplementary Data **3**)  Supplementary Data 3

Genes (364): CHEK2, KAT6A, WRN, AKAP9, NUTM2A, FAT3, BTK, FGFR3, ERC1, EPAS1, MGA, CIC, TRIM27, HLA-A, CP, UBP1, NR4A3, MECOM, TRIM33, RIN2, NAB2, FANCA, EBP, KDM6A, CCND1, NSD1, CHD7, ASXL2, ESR1, MAP2, PTPN13, MED12, KDM5A, MSN, DNM2, CREBBP, BRCA1, CDC6, SFRP4, ARC, PREX2, CAMTA1, ZNF479, FLT3, FAM135B, JAK1, PIK3R1, CDH10, ELF4, TRRAP, ANK1, ZNF19, GRIN2A, AK2, HIC2, RNF43, JAK3, KIAA1549, KEAP1, EGFR, STAT6, TCF3, LZTR1, KTN1, NF1, WNK2, CNTNAP2, HNF1A, HOXA1, CBL, MYOD1, KNL1, CD79B, OXR1, RANBP2, AXIN1, ARHGAP26, BCR, ATR, KAT6B, MTOR, FAM131B, FAM47C, CTNND2, PRDM2, CBFA2T3, PC, TET1, CUX1, CARD11, NCOR1, PRKAR1A, EPHA7, SOX2, CCDC6, ACKR3, PER1, SMC1A, RECQL4, NIN, NFIB, PDE4D, IRS4, TAF1, ZMYM3, NUMA1, NTRK3, PRDM1, TFE3, ABL1, TP63, PPP2R1A, EWSR1, ABL2, AFF4, HR, ASXL1, PDE4DIP, ERCC4, FOXO1, PABPC1, EPS15, POLQ, COL1A1, LRP1, ATM, LHFPL6, BCORL1, RGPD3, ARNT, CSMD3, EXT1, GNA11, ATP2B3, CALR, CTCF, RET, IKZF1, CDK12, PML, PLCG1, AR, AFF1, DNAJB1, NONO, FOXO3, MRTFA, EML4, USP6, POLG, F2, FLT4, MSH6, CDH11, KMT2D, HSP90AB1, CSF3R, ERCC5, KDR, ZNRF3, STAG1, LARP4, APOB, ALK, DCTN1, MYH9, POLD1, POLE, ERCC2, BUB1B, ATP1A1, RABEP1, NBEA, TSHR, EZR, EP300, F12, TRIP11, RNF213, TENT5C, KL, CACNA1D, UBR5, TMPRSS2, CTNNA2, PRDM16, MN1, TCF7, MUC16, ELL, TNN, AXIN2, AMER1, KDM5C, PF4, BIRC6, SETD2, NFKB2, FLI1, RARA, BCL9, DNMT3A, TH, H3C2, DDX1, DCC, ZRSR2, FCRL4, NDRG1, TERT, MYH1, SP8, TNK1, BCOR, AKT1, CSF1R, ARID2, FGFR4, CBLB, PDCD1, BCL11A, SRGAP3, MAML2, USP8, MTA1, FANCD2, TAL1, NUP214, C3, ACSL3, MAP3K13, GPC3, NFATC2, ETV4, SF3B1, KCNJ5, FBLN2, ARID1A, MED1, GC, CTNND1, TF, CDH1, DDX10, STAT5B, OLIG2, NRG1, SYK, APOBEC3B, CR1, COL3A1, PARG, ROBO2, COL2A1, NSD2, MEN1, AFF3, TBXT, CLIP1, PTPRC, NTRK1, PAX3, LMNA, TSC2, PIK3CB, PICALM, ARHGAP5, BMPR1A, LRP1B, PDGFRA, PCM1, BCLAF1, PTCH1, MITF, PIM1, NCOR2, MUC4, SIRPA, ARID1B, CARS1, WAS, NOTCH1, CNTRL, MLH1, TAF15, SP1, PTPRT, CHST11, IL7R, SBDS, BCL11B, APC, BUB1, NUP98, FAT4, ERBB3, GLI1, THRAP3, BRD4, STIL, SMARCA4, TG, PRKCB, PBRM1, RP1, AKT2, PSD, KMT2A, BCL9L, SS18L1, GRM3, DCAF12, TRIM3, PTPRB, DROSHA, NCOA1, ZFHX3, NSD3, TRIM2, ROS1, BCL6, RBM10, TP53, TBL1X, TNC, CHD4, EGF, NUTM2B, CLTCL1, ZBTB16, CIITA, SETBP1, PRPF4, RECQL, ATRX, HSP90AA1, TET2, FCGR2B, JAK2, ZNF521, SPECC1, BRD3, WWP2, ARHGEF12, FAT1, MET, HIP1, SPEN, GNAS, SDHA, NOTCH2, MTCP1, NCOA2, FUS, FES, BRCA2, FLNA, MYB, CDH17, ELN, KMT2C, TBP, ACVR2A, PTPRK
Column: 41525_2021_229_MOESM4_ESM.xlsx-Supplementary_Data_3-Unnamed_18
Caption: for survival estimation (and the full feature importance list is available at Supplementary Data **3**)  Supplementary Data 3

Paper: PMC8361094 (part 20 of 21)
